Gene lists read by software from the paper's tables and supplementary files (Rummagene). Names were converted to human gene symbols, whatever the organism studied; row order is not kept.

Genes (6): ALPK2, ATF3, EFNB2, FHL2, HEY2, PITX2
Column: main.nxml-Table_1-Symbol

Genes (209): ABCC9, ABCD3, ACTB, ACVR2B, ADAMTS10, ADNP, ANKRD11, ARHGAP31, ARID1A, ARL13B, ARL6, ASXL1, ATIC, B3GALT6, BBS1, BBS10, BBS12, BBS2, BBS4, BBS5, BBS7, BBS9, BCOR, BRAF, CACNA1C, CBL, CCDC39, CCDC40, CD96, CDKN1C, CEP290, CEP41, CEP57, CFC1, CHD7, CHST3, CITED2, COL1A1, COL1A2, COL2A1, COL3A1, COL5A1, COL5A2, COX7B, CPLANE1, CREBBP, CRELD1, DDX11, DGCR2, DHCR7, DNAAF1, DNAAF19, DNAAF2, DNAAF3, DNAAF4, DNAH11, DNAH5, DNAI1, DNAI2, DNAL1, DOCK6, DYNC2H1, DYNC2I1, ECE1, EFTUD2, EHMT1, ELN, EOGT, ESCO2, EVC, EVC2, FBN1, FBN2, FGF8, FGFR1, FIG4, FKTN, FLNA, FOXC1, FOXC2, FTO, GATA4, GATA6, GDF1, GJA1, GLI3, GPC3, GPC6, HCCS, HOXA1, HRAS, IFT122, IFT140, IFT80, INVS, IRX5, JAG1, KANSL1, KAT6B, KIF7, KMT2A, KMT2D, KRAS, LBR, LEFTY2, LRP2, LTBP4, MAP2K1, MAP2K2, MED12, MED13L, MEGF8, MGP, MID1, MKKS, MKS1, MYH6, NEK1, NEK8, NF1, NIPBL, NKX2-5, NKX2-6, NME8, NODAL, NOTCH1, NOTCH2, NPHP3, NPHP4, NR2F2, NRAS, NSD1, NSDHL, ODAD1, ODAD2, ODAD3, OFD1, PEX1, PEX13, PHGDH, PITX2, PKD1, PKD2, PLOD1, PQBP1, PTEN, PTPN11, RAB23, RAD21, RAF1, RAI1, RBM10, RBM8A, RIT1, ROR2, RPGRIP1L, RPL11, RPL35A, RPL5, RPS10, RPS17, RPS19, RPS24, RPS26, RPS7, RSPH4A, RSPH9, SALL1, SEMA3E, SETBP1, SF3B4, SH3PXD2B, SHH, SHOC2, SKI, SMAD3, SMAD4, SMARCA4, SMARCB1, SMARCE1, SMC3, SMS, SOS1, SOX2, SOX9, STAMBP, STRA6, TAB2, TBX1, TBX20, TBX3, TBX5, TCOF1, TFAP2B, TGFBR1, TGFBR2, TLL1, TRIM32, TSC1, TSC2, TTC21B, TTC8, TWIST1, UBR1, WDR19, WDR35, ZEB2, ZFPM2, ZIC3
Column: mmc2.xlsx-S2_Known_gene_sets-Table_S2_Known_gene_sets_included_in_the_study

Genes (610): AARS2, ABHD5, ABL1, ACADVL, ACKR3, ACTN4, ACVR1, ACVR2B, ACVRL1, ADAM17, ADAM19, ADAMTS3, ADAMTS6, ADAMTS9, ADH5, ADM, ADRA1B, AFDN, AGTR2, AIP, AKAP12, ALDH1A2, ALG13, AMN, ANKS6, AP2B1, APC, AR, ARID1A, ARID2, ARSB, ATE1, ATG16L1, ATMIN, ATP11A, ATP2A2, AXIN1, AXIN2, B9D1, BAZ1B, BCOR, BICC1, BMP10, BMP2, BMP4, BMPR1A, BMPR2, BNIP3L, BRAF, BTC, C2CD3, CALR, CAMSAP3, CAPN1, CAPNS1, CAPZA2, CASP8, CAST, CASZ1, CAV3, CBX6, CC2D2A, CCDC39, CCM2, CCN1, CCP110, CDH2, CDH5, CENPF, CEP290, CERT1, CFC1, CHD7, CHMP5, CHRD, CHST11, CHTOP, CIB2, CIMAP3, CIRSR, CITED2, CLEC4E, CLU, CMIP, CNTRL, COG6, COL18A1, COL1A1, COL2A1, CPLANE2, CRB2, CREBBP, CRK, CRKL, CSNK2A1, CSRP3, CTBP2, CTNNA3, CTNNB1, CXADR, CXCL12, CXCR4, CYFIP2, CYP26A1, CYP51A1, DAAM1, DAND5, DAW1, DCHS1, DCTN5, DDX11, DDX3X, DES, DGCR8, DHRS3, DHX35, DICER1, DISP1, DLC1, DLL1, DLL4, DNAAF2, DNAAF3, DNAAF4, DNAH11, DNAH5, DNASE1L2, DNM2, DNMT3B, DOCK1, DRC1, DSP, DUSP8, DVL2, DVL3, DYNC2H1, DYNC2LI1, DYNLL1, ECE1, EDN1, EDNRA, EFNA1, EFNB2, EGFR, EGLN1, EGR2, EHMT1, ELP1, ENG, EP300, EPHA3, EPHB4, EPO, EPOR, ERBB2, ERBB3, ERMP1, EVL, EYA1, F2R, FAT4, FBLN1, FBN1, FDX1, FES, FGF10, FGF16, FGF19, FGF8, FGFR1, FGFR2, FGFRL1, FIG4, FKBP1A, FKBP1B, FLNA, FLRT3, FN1, FOXC1, FOXC2, FOXD3, FOXH1, FOXJ1, FOXM1, FOXP1, FOXP4, FRAS1, FREM2, FRS2, FSTL1, FURIN, FUZ, GAB1, GAS2L2, GATA4, GATA5, GATA6, GBE1, GBX2, GDF1, GJA1, GJA5, GJC1, GLDC, GNAQ, GNG5, GPC3, GREB1, GRHL2, GTF2I, GTF2IRD1, GYS1, HACE1, HAND1, HAND2, HAS2, HBEGF, HDAC2, HDAC7, HECTD1, HEG1, HEXIM1, HEY2, HGS, HHEX, HIC2, HIF1A, HIRA, HM13, HOPX, HOXA1, HOXA3, HOXB4, HOXB7, HPRT1, HSD17B7, HSPG2, HTR2B, IDUA, IFT122, IFT140, IFT172, IFT25, IFT27, IFT38, IFT46, IFT57, IFT74, IFT88, IGF2, IGF2R, IGHMBP2, IL18, IL6, IL6ST, INTU, INVS, ISL1, ITGB1, ITGB8, JAG1, JARID2, JMJD6, JUN, JUND, JUP, KAT6A, KCNH2, KCNN4, KCTD10, KDM2A, KDM4A, KDM6A, KDR, KIDINS220, KIF3A, KIF3B, KIF7, KIFAP3, KL, KLF3, KLF5, KMT2B, KMT2D, KRAS, KRIT1, LAMA5, LATS2, LBX1, LDB1, LDB3, LEFTY1, LEFTY2, LEPROTL1, LHX1, LIN28A, LMNA, LMOD2, LOXL2, LRP1, LRP2, LTBP1, LTBP4, LUZP1, LY6E, MAB21L2, MAP2K3, MAP2K5, MAP3K1, MAP3K3, MAPK1, MAPK14, MAPK7, MATR3, MBD4, MDM2, MECOM, MED1, MED12, MED24, MEF2C, MEGF8, MEIS1, MEIS2, MESP1, MESP2, MGAT1, MGRN1, MIB1, MIXL1, MKS1, MMP21, MOSPD3, MRTFB, MSTN, MUS81, MYBBP1A, MYBPC3, MYBPHL, MYCN, MYH10, MYH6, MYH7, MYL2, MYL7, MYLK3, NACA, NCKAP1, NCOR2, NCSTN, NDST1, NEK8, NF1, NFATC1, NGF, NIPBL, NKX2-5, NODAL, NOS2, NOS3, NOTCH1, NOTCH2, NPAT, NPRL3, NR1D2, NR2F2, NR6A1, NRP1, NSD2, NTF3, NTRK3, NXN, ODAD2, ODAD3, OPA3, OSR1, OTUD6B, OTUD7B, OTX2, OVOL2, PARD3, PARD3B, PARVA, PATZ1, PAX3, PAXIP1, PBRM1, PCDHA9, PCNT, PCSK5, PCSK6, PDE12, PDGFB, PDGFRA, PDGFRB, PDHA1, PDLIM7, PDPK1, PDPN, PDS5A, PDS5B, PDZK1, PEPD, PHC1, PIBF1, PIGV, PIK3C3, PIK3CG, PIKFYVE, PIP5K1C, PITX2, PKD1, PKD1L1, PKD2, PKP2, PLA2G4A, PLAGL1, PLCE1, PLEKHG5, PLIN5, PLRG1, PLVAP, PLXND1, PNN, PNPLA2, POFUT1, POGLUT1, POLB, POR, POSTN, PPARG, PPARGC1A, PPP1R13L, PPP2R5C, PRDM1, PRDM16, PRDM4, PRICKLE1, PRKAR1A, PRKCI, PRKD1, PROX1, PRRC2B, PSEN1, PSKH1, PSPH, PTCD2, PTEN, PTK2, PTK7, PTPN11, PTPRB, PTPRJ, PXN, QKI, QRICH1, QSOX1, RAC1, RAD9A, RAF1, RALA, RAMP2, RB1CC1, RBL2, RBM20, RBP4, RBPJ, RDH10, RERE, RFX3, RHEB, RIPPLY3, RNF4, ROBO1, ROR2, RPGRIP1L, RPL10, RPS6KA2, RSPO3, RTEL1, RTTN, RXRA, RYR1, RYR2, SALL4, SAP130, SC5D, SCN5A, SCN8A, SEC24B, SEMA3C, SEMA3D, SENP2, SETD5, SGCD, SGCG, SGSH, SH3PXD2A, SH3PXD2B, SHC1, SHH, SHOC2, SIRT1, SLC20A2, SLC39A4, SLC5A7, SLC6A4, SLC8A1, SLIT2, SLIT3, SMAD2, SMAD4, SMAD5, SMAD6, SMAD7, SMARCA4, SMG1, SMG9, SMO, SMYD1, SNAI1, SNAI2, SNX17, SOD2, SOS1, SOX11, SOX4, SOX9, SPRY2, SPTBN1, SRF, SRSF10, SSR1, SSR2, SUFU, SYT1, TAB1, TAX1BP1, TBC1D32, TBX1, TBX2, TBX20, TBX3, TBX5, TBX6, TBXT, TCF7L1, TCF7L2, TCTN2, TDG, TEAD1, TENT5C, TFAP2A, TFB1M, TGFB2, TGFBR2, TGFBR3, TH, THBS1, TIE1, TIMP3, TIMP4, TLL1, TLR2, TMED2, TMEM67, TMOD1, TNF, TNNT2, TP53, TRAF6, TRAPPC10, TRIM45, TRIM54, TRIP11, TSC2, TTBK2, TTN, TXNIP, UBR4, USP9X, VAC14, VANGL2, VCAM1, VCAN, VCL, VDR, VEGFA, VEGFB, VHL, WASF2, WDPCP, WDR1, WDR35, WDR62, WNT5A, WRN, WT1, XIAP, XIRP2, XPNPEP1, YWHAE, YWHAQ, ZBTB14, ZFPM1, ZFPM2, ZIC3, ZMIZ1, ZNF568, ZSCAN10
Column: mmc2.xlsx-S2_Known_gene_sets-Unnamed_2

Genes (594): ABRAXAS1, ACTB, ACTL6A, ACTL6B, ACTR6, ACTR8, AEBP2, AICDA, ANP32E, APBB1, APOBEC1, ARID1A, ARID1B, ARID2, ARID4A, ARID4B, ARID5A, ARRB1, ASF1A, ASF1B, ASH1L, ASH2L, ASXL1, ASXL2, ATF2, ATM, ATRX, ATXN7, ATXN7L3, AURKA, AURKB, AURKC, BABAM1, BABAM2, BACC1, BAG6, BAHCC1, BAHD1, BANP, BAP1, BAZ1A, BAZ1B, BAZ2A, BCOR, BCORL1, BMI1, BPTF, BRCA1, BRCA2, BRCC3, BRD1, BRD2, BRD3, BRD4, BRD7, BRD8, BRD9, BRDT, BRMS1, BRMS1L, BRPF1, BRPF3, BUD23, CABIN1, CAMK2D, CARM1, CBX2, CBX3, CBX4, CBX6, CBX7, CBX8, CCNB1, CDC73, CDK1, CDK2, CDK9, CDKN2A, CDY1, CDY1B, CDY2A, CDY2B, CDYL, CECR2, CENPA, CENPC, CENPH, CENPI, CENPK, CENPL, CENPM, CENPN, CENPO, CENPP, CENPQ, CENPS-CORT, CENPT, CENPU, CENPV, CENPW, CENPX, CHD1, CHD1L, CHD2, CHD3, CHD4, CHD5, CHD6, CHD7, CHD8, CHD9, CHEK1, CHRAC1, CLOCK, COPRS, CPA4, CREBBP, CRTC2, CTBP1, CTCF, CTCFL, CTNNB1, CTR9, CUL4B, CXXC1, DAPK3, DAXX, DCAF1, DDB1, DDB2, DEK, DMAP1, DMRTC2, DNAAF10, DNAJC2, DNMT1, DNMT3A, DNMT3B, DOT1L, DPF3, DPPA2, DPPA3, DPY30, DR1, DTX3L, EDF1, EED, EHMT1, EHMT2, EID1, ELK4, ELP3, ELP4, EMSY, ENY2, EP300, EP400, EPC1, EPC2, ESR1, EYA1, EYA2, EYA3, EYA4, EZH1, EZH2, FBL, FLCN, FOXA1, FOXA2, FOXA3, FOXP3, FSHR, GATA2, GATA3, GATAD2B, GCG, GFI1B, GTF3C4, H1-5, H2BC1, H4C1, H4C11, H4C12, H4C13, H4C14, H4C15, H4C2, H4C3, H4C4, H4C5, H4C6, H4C8, H4C9, HASPIN, HAT1, HCFC1, HDAC1, HDAC10, HDAC11, HDAC2, HDAC3, HDAC4, HDAC5, HDAC6, HDAC7, HDAC8, HDAC9, HELLS, HIPK4, HIRA, HJURP, HLCS, HLTF, HMG20A, HMG20B, HMGA1, HMGA2, HMGB1, HMGB2, HMGB3, HMGB4, HMGN3, HMGN5, HMGXB4, HNF1A, HNRNPC, HOPX, HR, HSF4, HUWE1, IKZF1, IL1B, ING1, ING2, ING3, ING4, ING5, INO80, INO80B, INO80C, IRF4, ITGB3BP, IWS1, JADE1, JADE2, JADE3, JAK2, JARID2, JDP2, JMJD1C, JMJD6, KANSL1, KANSL2, KANSL3, KAT2A, KAT2B, KAT5, KAT6A, KAT6B, KAT7, KAT8, KDM1A, KDM1B, KDM2A, KDM2B, KDM3A, KDM3B, KDM4A, KDM4B, KDM4C, KDM4D, KDM4E, KDM5A, KDM5B, KDM5C, KDM5D, KDM6A, KDM6B, KDM7A, KDM8, KLF1, KMT2A, KMT2B, KMT2C, KMT2D, KMT2E, KMT5A, KMT5B, KMT5C, KNL1, L3MBTL1, L3MBTL2, L3MBTL3, L3MBTL4, LDB1, LEF1, LEO1, LIF, LOXL2, LPIN1, LRWD1, MACROH2A1, MACROH2A2, MAP3K12, MAP3K7, MAPK3, MAPK8, MBD2, MBD3, MBIP, MBTD1, MCRS1, MEAF6, MECP2, MED24, MEIOSIN, MEN1, METTL8, MIS18A, MIS18BP1, MORF4L1, MORF4L2, MRGBP, MSL1, MSL2, MSL3, MSL3B, MT3, MTA2, MTF2, MUC1, MYB, MYC, MYOCD, MYOD1, MYSM1, NAA50, NAA60, NACC2, NAP1L2, NASP, NCOA1, NCOA2, NCOA3, NCOR1, NEK11, NIPBL, NOC2L, NOS1, NPM1, NPM2, NR3C1, NSD1, NSD2, NSD3, OGA, OGT, OIP5, OTUB1, PADI2, PADI4, PAF1, PAX5, PAX7, PAXBP1, PAXIP1, PBRM1, PCGF1, PCGF2, PER1, PER2, PET117, PHB1, PHC1, PHF1, PHF13, PHF19, PHF2, PHF20, PHF21A, PHF8, PIM3, PKN1, PML, POGZ, POLE3, POLE4, POU5F1, PPARGC1A, PPM1F, PPP5C, PRDM13, PRDM14, PRDM2, PRDM5, PRDM6, PRDM7, PRDM8, PRDM9, PRKAA1, PRKAA2, PRKCA, PRKCB, PRKD1, PRKD2, PRMT1, PRMT2, PRMT3, PRMT5, PRMT6, PRMT7, PRMT8, PSME4, PYGO2, RAG1, RAG2, RB1, RBBP4, RBBP5, RBBP7, RBL1, RBL2, RBM14, RCBTB1, RCOR1, RERE, REST, RING1, RIOX1, RNF168, RNF2, RNF20, RNF40, RNF8, RPS6KA4, RPS6KA5, RRP8, RSF1, RTF1, RUVBL1, RUVBL2, RYBP, SALL1, SAP130, SATB1, SATB2, SCMH1, SET, SETD1A, SETD1B, SETD2, SETD3, SETD7, SETDB1, SETDB2, SETMAR, SFMBT1, SFPQ, SGF29, SIN3A, SIN3B, SIRT1, SIRT2, SIRT3, SIRT6, SIRT7, SKI, SKIC8, SKP1, SMAD4, SMARCA1, SMARCA2, SMARCA4, SMARCA5, SMARCAD1, SMARCAL1, SMARCB1, SMARCC1, SMARCC2, SMARCD1, SMARCD2, SMARCD3, SMARCE1, SMYD1, SMYD2, SMYD3, SNAI2, SNCA, SNW1, SOX9, SP100, SP110, SP140, SP140L, SPI1, SPIN1, SRCAP, SREBF1, SS18L1, SSRP1, SUDS3, SUPT3H, SUPT4H1, SUPT5H, SUPT6H, SUPT7L, SUV39H1, SUV39H2, SUZ12, SYCP3, TADA1, TADA2A, TADA2B, TADA3, TAF1, TAF10, TAF12, TAF1L, TAF5, TAF5L, TAF6L, TAF7, TAF9, TBL1X, TBL1XR1, TBL1Y, TCF3, TDG, TDRD3, TERF1, TERF2, TET1, TET2, TET3, TFAM, TGFB1, TLK1, TLK2, TNP1, TNRC18, TOP1, TOP1MT, TOX, TOX2, TOX3, TOX4, TP53, TP63, TPR, TRIM16, TRIM37, TRIP12, TRPS1, TRRAP, TSPYL2, TTF1, TWIST1, UBE2A, UBE2B, UBE2E1, UBE2N, UBE2U, UBN1, UBR2, UBR5, UBTF, UCN, UHRF1, UHRF2, UIMC1, USP15, USP16, USP17L2, USP21, USP22, USP3, USP49, USP51, USP7, UTP3, UTY, VEGFA, VPS72, VRK1, WAC, WBP2, WDR5, WDR82, YEATS2, YEATS4, ZMYND11, ZNF335, ZNHIT1
Column: mmc2.xlsx-S2_Known_gene_sets-Unnamed_6

Genes (105): ACHE, ACVR2A, ADNP, ALDH18A1, ANK2, ANO10, APBB3, ATP13A3, B4GALT6, BEST1, BMP5, CADPS, CAPN12, CARNMT1, CCDC174, CECR2, CEP170B, CHD7, COL24A1, CPA4, CROT, CSMD2, CTSA, DNAH10, EMC7, EPHA8, FBN2, FBN3, FCGRT, FGL1, FLT1, FLT4, FSTL5, GATA6, GIMAP7, GJB5, GMPPB, GOLIM4, GOT2, HIF3A, JAG1, JAK3, KLF4, KMT2D, LINGO1, LRP1, LRPPRC, MAP3K19, MED12L, METTL25, MNT, MSMO1, NAA15, NFRKB, NMI, NOTCH1, NOTCH2, PARP14, PDE3A, PIWIL1, PLD1, PLEC, PLIN3, PLXNB2, PRSS48, PSD, PSMA4, RASAL2, RGPD4, RIMS1, RNF103, ROBO1, SDF2, SEL1L2, SETD2, SHOC2, SLC17A9, SLC51A, SLC6A11, SLFN5, SMG1, SNRNP200, SNX21, SOX10, SPTBN2, STRN4, STXBP2, SUCLA2, TAF6, TAS2R39, TECPR2, TFEC, TMEM184C, TNRC6A, TRAF3, TRIM24, TROAP, TTN, TUBB1, USP37, XIRP2, ZBTB2, ZDHHC14, ZNF610, ZNF790
Column: mmc2.xlsx-S2_Known_gene_sets-Unnamed_8

Genes (28): ADTRP, ALPK2, CCDC127, DAB2IP, ECE1, EFNB2, ENTREP1, FHL2, GLIS2, GPRC5A, GXYLT2, HEY2, IDH1, IL17B, INTS1, ISY1-RAB43, IWS1, KCTD10, NUDT3, OSBPL2, PITPNA, PITX2, RPL10, RRAGD, TMTC2, TNS3, XPNPEP1, ZSWIM1
Column: mmc2.xlsx-S6_HeartENN-damaging_eDNVs-Unnamed_7

Genes (32): ACOXL, ATAD1, ATF3, BACE2, CCDC127, CEP85L, CHD5, CKAP2, CRLF3, DLGAP2, DSEL, EFNB2, ENTREP1, FAM107B, FAM20C, GABRB3, GRAMD4, HEY2, MMP15, MNX1, NUDT3, OSBPL2, PDE7B, PRR20A, RAB8B, RGPD4, RIT2, SAMD11, SP7, TMEM255B, TPO, ZNF596
Column: mmc2.xlsx-S8_Genes_with_DNVs_burden-Table_S8_Genes_with_HeartENN-damaging_NC_DNVs_which_have_excess_burden_p_0_05_in_probands_in_gene-based_burden_test

Genes (293): ACOXL, ACTN4, ADTRP, AFF1, AFF3, AGK, AKAP13, AKAP6, ALAD, ALPK2, AMN1, ANKH, AP2M1, APELA, APOB, ARAP1, ARID1A, ARL3, ARRB1, ASPH, ATAD1, ATF3, ATP23, ATXN1, BACE2, BBS10, BCAR1, BRAP, C20orf203, CACFD1, CACNA1H, CACNA2D2, CAPN2, CCDC107, CCDC127, CCDC141, CCM2L, CDC27, CDCA7L, CDV3, CEP128, CEP85L, CERS6, CFAP418, CFAP74, CHD5, CHRDL2, CIBAR1, CKAP2, CLOCK, CLSTN1, COL1A2, COL4A2, COMTD1, COQ8A, CPNE5, CPSF3, CRACR2A, CRAMP1, CRLF3, CRY1, DAB1, DAB2IP, DDX1, DDX6, DECR1, DENND4C, DGKI, DISP3, DLGAP2, DPYSL2, DSEL, E2F1, ECE1, EEF1A1, EFNB2, EHBP1, EIF2B3, ELAPOR2, ENO1, ENTREP1, EPHA2, ERI1, ESAM, EVI5L, F13A1, FAM107B, FAM20C, FBXL13, FBXW8, FHL2, FKBP9, FMNL1, FOXP1, FRMD4A, FRMD5, FXR1, FZD2, GABRB3, GADD45A, GAS6, GDF15, GGA2, GLIS2, GPC6, GPCPD1, GPR39, GPRC5A, GRAMD4, GRIK4, GRIP1, GRXCR2, GTF2I, GXYLT2, HELZ2, HEXB, HEY2, HNRNPA3, HSP90AB1, IDH1, IFFO2, IGF1R, IGF2BP3, IL17B, ILDR2, INPP5A, INTS1, ISY1-RAB43, ITGB1BP1, IWS1, JCAD, JPH2, KCTD10, KDM4B, KHDRBS2, KIF2A, KLHL25, KSR1, LIMD1, LMBR1, LMO4, MAD1L1, MALSU1, MANBA, MAP2K4, MAP7D1, MASP1, MED30, MGME1, MINDY4, MMP15, MMP2, MNX1, MRFAP1, MSR1, MSRB3, MXI1, NAB1, NAV2, NCAM1, NCKAP1, NDNF, NDST4, NES, NFKB1, NMNAT3, NOP58, NR3C2, NTM, NUDT3, OGDH, OSBPL2, PALM, PARD3, PCDH15, PDE7B, PEDS1, PEG3, PFN2, PIEZO1, PIK3R1, PITPNA, PITX2, PKNOX2, PLB1, PLCL2, PLLP, PLXNA1, PMP22, POLR1A, PPARGC1B, PPP1R3C, PPP2R5C, PRAG1, PRG4, PRICKLE1, PRKCE, PRKCH, PRMT8, PRR20A, PRSS16, PSMA6, PTPRD, QKI, R3HDM1, RAB22A, RAB8B, RAD51B, RADIL, RASSF8, REELD1, RGPD4, RHOA, RIMKLA, RIN3, RIT2, RNF220, RNF7, ROCK2, ROR2, RPL10, RRAGD, RTF2, RUNX1T1, S1PR1, SAMD11, SBSPON, SDCBP2, SELE, SEMA4B, SEPTIN9, SERPINB6, SGMS1, SLC16A10, SLC25A13, SLC6A5, SMAD7, SMG6, SORBS2, SOWAHC, SP7, SPRED2, SPSB1, SS18L1, ST6GAL2, ST8SIA1, STIM2, STK39, STMND1, STOX2, SULF2, SYNPO, TAF1B, TANC2, TCF3, TCF7L2, TEAD1, TESC, TESK2, TET1, TFAP2A, TLR2, TMEM14B, TMEM18, TMEM255B, TMTC2, TNS3, TPM3, TPO, TRAF3IP3, TRAPPC8, TRIM55, TRMT9B, TSPAN5, TTC29, TXNDC2, UNC5B, UTS2, VWA1, XPNPEP1, XPO1, XYLT1, ZBTB20, ZC3H18, ZDHHC21, ZER1, ZNF322, ZNF512B, ZNF596, ZNF697, ZNF710, ZSCAN5B, ZSWIM1
Column: mmc2.xlsx-S9_NC_candidate_gene_list-Unnamed_1

Paper: PMC11910093
